Paper: PMC6860973
Source: Rummagene, which extracts columns of genes from supplementary tables. Genes are given as human symbols even where the study used another organism, and not in the table's order.

Column: v1.xml-TABLE_II-Closest_gene
Genes (18): ABCA7 APOE BIN1 CASS4 CD2AP CD33 CELF1 CLU CR1 EPHA1 FERMT2 INPP5D MEF2C MS4A6A NME8 PICALM PTK2B ZCWPW1

Column: v1.xml-TABLE_III-Gene
Genes (8): ABCA7 BIN1 CD33 CLU EPHA1 INPP5D PICALM PTK2B
